Source: Rummagene, which extracts columns of genes from supplementary tables. Genes are given as human symbols even where the study used another organism, and not in the table's order.

Genes (38): ACAA2, ACAT1, ACE, ACO2, ACSF2, ACSS1, ALDH2, ALDH6A1, APCS, APOE, BPHL, C1QB, COL6A1, CRIP2, CSRP1, CTSA, CTSS, DPEP2, ETFB, FN1, GALK1, GSTT1, H4C1, HSPA9, IDH2, ITIH3, MFAP4, NAPSA, OAT, ORM2, PC, PPP3CA, PTPRM, SERPINA10, SPARCL1, SPP1, TLN1, TST
Column: v1.xml-Table_2-Gene_Name

Genes (24): ALB, ALDH1A1, APOA2, APOE, ATP2A1, CYP2W1, EEF1A1, FGB, FN1, FTH1, GLUL, GNB2, HPX, HSPA5, KRT76, MYH14, MYH9, P4HB, PGRMC1, RPL11, RPS11, RPS4X, SCN2A, TF
Column: v1.xml-Table_3-Gene_Name

Paper: PMC6699176
